Source: Rummagene, which extracts columns of genes from supplementary tables. Genes are given as human symbols even where the study used another organism, and not in the table's order.

Genes (21): LTB4R, MMP13, CSF1R, TEK, HTR3A, JAK2, PTPN11, CXCL9, OPRM1, CYCS, CYP2J2, AR, CYP2A6, FLT1, SMAD1, PGR, SLC29A1, NR3C1, EDNRB, MAPKAPK2, AURKA
Column: ao4c04474_si_001.xlsx-Table_S2-Unnamed_4

Paper: PMC11391437
